Gene lists read by software from the paper's tables and supplementary files (Rummagene). Names were converted to human gene symbols, whatever the organism studied; row order is not kept.

Genes (9): ZEB2, NOTCH2, CHD7, IFT172, B3GLCT, PSMC1, PSMC3, PAH, PSMD12
Column: fcell-12-1370905.nxml-TABLE_1-Genomic_alteration_s

Paper: PMC11272537
